Paper: PMC10843807
Source: Rummagene, which extracts columns of genes from supplementary tables. Genes are given as human symbols even where the study used another organism, and not in the table's order.

Column: v319.xml-Table_2-C_CERAD
Genes (5): C3, C6, C7, C4A, C2
